Paper: PMC8756496
Gene lists read by software from the paper's tables and supplementary files (Rummagene). Names were converted to human gene symbols, whatever the organism studied; row order is not kept.

Column: main.nxml--Gene
Caption: Variants were identified in 15 genes (**Table 1**)  Individuals (n = 59) with variants in genes associated with severe pediatric-onset disease treatable with HSCT or gene therapy identified in gnomADABCD1CARD11CHD7CTLA4ELANEF8F9GAAGATA2GBAHBBNFKBIARPS10SBDSXIAP
Genes (15): RPS10, ELANE, F8, NFKBIA, GATA2, CARD11, CHD7, HBB, ABCD1, SBDS, F9, CTLA4, XIAP, GBA1, GAA
